Paper: PMC5259777
Source: Rummagene, which extracts columns of genes from supplementary tables. Genes are given as human symbols even where the study used another organism, and not in the table's order.

Column: srep41034.nxml--Unnamed_9
Caption: 51. Characteristics of the SNPs in the 12 prioritised SNP clusters are shown in **Tables 1**  Overview of the prioritised SNP clusters in which at least one height and one post-menopausal breast or colorectal cancer risk-associated SNP were annotated to the same gene as based on either HapMap or GRAIL, complemented by the SNP-annotation to biological regulatory function information and gene-annotation to enriched pathway and gene ontology categoriesTNP1DIRC3TNS1STK36IHHTET2EEF1AL7PITX1ID4BCKDHBFAM46ARFXDC1DCBLD1C6orf97ESR1BARX1FBP1PTCH1HABP4ZNF782ZMIZ1RAD51BFERMT1BMP2TNRC6BMCHR1
Genes (29): TNP1, CFAP65, DCBLD1, PTPDC1, TNS1, FBP2, ZNF367, PITX1, BMP2, MRTFA, BARX1, ESR1, PTCH1, TET2, SLC23A3, TNRC6B, ZNF510, FERMT1, ZMIZ1, ID4, VGLL2, BCKDHB, CCDC170, PPIF, TENT5A, ZNF142, NHEJ1, ZCCHC24, RAD51B

Column: srep41034.nxml--Unnamed_10
Genes (24): TET2, STK36, TNS1, BMP2, HABP4, FERMT1, PITX1, CCDC170, TENT5A, IHH, ZNF782, TNRC6B, PTCH1, TNP1, BCKDHB, BARX1, ZMIZ1, RAD51B, FBP1, ID4, DCBLD1, RFX6, MCHR1, ESR1
